Paper: PMC7612664
Source: Rummagene, which extracts columns of genes from supplementary tables. Genes are given as human symbols even where the study used another organism, and not in the table's order.

Column: v1.xml-Table_1-Gene_s
Genes (13): NPM1, IDH1, CTNNB1, GAS7, CDK12, JAK2, BRAF, TP53, CALR, CDK4, KRAS, ABL1, NRAS
